Paper: PMC8144624 (part 2 of 3)
Gene lists read by software from the paper's tables and supplementary files (Rummagene). Names were converted to human gene symbols, whatever the organism studied; row order is not kept.

Column: 41598_2021_90212_MOESM4_ESM.xlsx-Reciprocal_blast_hits-GG5_Gene_me
Caption: identified through the BLAST search is shown (for more details see Supplementary Information Tables **S4**)  Supplementary Data 4
Genes (443): SPDEF YY1 RAI1 TMEM254 S100A11 NTAQ1 CWC22 DDIT4 ZBTB6 WDR41 PGP TUBGCP3 MRPS26 LSM1 IRF2BP2 COX7C NUGGC HASPIN C1orf74 KLHL13 NXT2 OTUD6B CELF5 MPRIP DHX34 MRPL43 CDKN1B IMPG2 RBPMS2 THAP11 SELENOH ELP2 RNH1 RPS19BP1 COPZ1 ISCA2 CWC27 RPRD2 PYM1 MAP1S NUMA1 CCSAP CTC1 COX10 IL15 FBH1 TRIM14 DOHH TEDC1 TARBP2 NDUFB6 TMEM184A ABCE1 NPC2 WASHC4 IFT20 TTC33 FOXRED1 CEBPB GCSH PRKCH OTUB1 L3MBTL1 ZNF335 DHPS BSN SCARF2 MIDN RPAIN MN1 VPS9D1 COXFA4 C3 DPM3 CHRNB3 TPH1 SMPD1 GATM CSTB RPL30 AFF2 PSMA3 FASTK DPAGT1 BORCS6 KDM3A MID1IP1 H2AC20 FHAD1 DTX2 CPAP KLHL8 PINX1 HTR2A SHOC1 TGS1 ABCA3 PSMD6 DAD1 HLF GNE CDK5R1 TRMT44 CARS2 COA8 SLC35A4 TNS1 CHIA SCO1 FOXS1 PDLIM1 RPL4 SURF1 GTPBP6 BCL2L13 ADAMDEC1 EIF3K CBLL1 ATP11C SREK1 RSF1 SLC27A5 SMO TEPSIN MYG1 MATN2 GPX3 NDUFS5 TOPORS CS TGM2 HEXA SLC39A11 PPP1R15B LAMTOR2 FZD8 ACYP1 ASB13 PTGR2 TPM2 C15orf61 TGFBRAP1 KIAA0513 TAP2 PGAP3 PLEKHM1 CHCHD5 SAXO5 TLCD1 ATP8A2 UBXN10 CDCA3 RHNO1 PAOX TPRKB LENG8 RPS23 SPTBN5 RPL7L1 POLRMT IK MRPL51 TAF13 SNRPG NUDT19 DIS3 TRAFD1 AEN NUP54 DENND2D AP3B1 PATL1 C12orf57 GREB1L VAMP4 BUB1 HYDIN PDZK1 RAB44 CXCR1 SVIL MYD88 RPS25 CNTD1 ATP5PF FLNB VWCE EIF5 MTFR1 RICTOR POLDIP2 SH2B3 ASPG CXCL8 PABPN1L PARS2 CCDC86 R3HDM4 CLU SLA2 TRAIP CHM RGS19 HDHD2 RPL7 CCL5 SLC25A21 MRPL21 TMX3 LAMTOR1 NOPCHAP1 TMEM101 BOC SMUG1 TMEM150A ERCC4 EXT2 SIRT6 ENTPD6 INSIG2 EIF4E2 TOPBP1 TOMM40L IL13RA1 PTCD3 SUOX ADISSP SLC37A2 HACE1 CCNJ KIF21B FAM174A YIPF4 DBR1 SUGT1 BRWD1 TNPO3 RPL21 SPAST PCGF3 EXOSC5 RPS15A UNC93B1 DCTN2 LRBA ING1 KIFAP3 MBD4 GMPR POLR1E HADHA SFXN5 NRIP1 MGRN1 LSM10 VWA8 PSD3 GDF9 LUC7L2 DTNBP1 RBM8A TBC1D9B PDE7A TEN1 SRRD SNRPB NHSL2 RPS3A DUSP12 RHCE SIMC1 THOP1 HTR6 AK4 DAPP1 ZBTB5 ATG101 TPGS2 RPS14 PDZD11 RPL37A SMIM19 CHORDC1 ABCC6 MEA1 GPR33 FMC1 CDK5RAP3 DCTN3 PTPRB SAP18 NOP2 SCARB2 FAM43A PPWD1 UBAC1 TERB2 PYURF PPT1 SP1 ICOSLG HRH4 SENP1 CMAS ARMC7 TMEM161B RAB43 TOR1AIP2 EXOC3 KSR2 OVCA2 DCTN1 SLC12A7 GPBP1 MRPL2 XYLT1 ENG FADD CD200R1L GGT5 ARHGEF11 NUP153 NIBAN2 LYSMD2 TCTN3 DDX51 MRPL24 PRKAG2 PFKFB4 AS3MT ZDHHC16 CLIC2 MRPL57 LRCH3 FOXRED2 CNPPD1 BIRC6 FTSJ3 TBCA TAP1 CNPY3 TPGS1 PTPN2 KIF2A PIN4 TP53BP1 RPLP0 MOCS3 UTP4 AARSD1 AKR1B1 OTUD5 C15orf40 LAT2 UBA2 RPL19 ILF2 ABITRAM SIRT5 NDUFS2 VSIG1 BAG4 ANKRD40 ECI1 COA6 SLC61A1 SPATA20 RPL36 IFITM3 ANP32B LARS2 RRM1 CD8A SMAD6 SARAF CENPL EMC6 PABPC4 BAP1 SCYL3 MRPL10 MED30 SPHK1 CHCHD2 MED19 MRPL38 RAB6B CCL4 ADGB TREM2 TMEM245 TUBGCP5 PDCD7 RNF38 TBC1D16 ARCN1 FBXL12 THBD HK2 AQP3 TNK2 KRI1 NUDT18 WDFY4 TMCO6 CTRL WDR6 WDR73 TSTD3P CUZD1 SDHB NUDCD3 SLC38A10 HS2ST1 SPICE1 RAI2 MTSS1 MYCL TMEM203 GTF3C2 POLR2J DCAF7 TERF2IP ADD3 TRAF5 EMB AUH MFF CMPK2 MUL1 RNPEPL1 OIP5 UPF3A GRAMD2B RIOK2 YIF1B KXD1 HBE1 GPALPP1 TRAPPC5 SRSF7 ZDHHC23 VPS13A

Column: 41598_2021_90212_MOESM4_ESM.xlsx-Reciprocal_blast_hits-TG_Gene_me
Caption: identified through the BLAST search is shown (for more details see Supplementary Information Tables **S4**)  Supplementary Data 4
Genes (373): DDX51 LECT2 ZFR BRD8 CNPY3 ATG101 FAM43A NTAQ1 ABITRAM ELP2 HSD17B10 SREK1 TMEM156 PYCR1 MATN2 JARID2 BOC HACE1 PDLIM1 EXT2 DAD1 EMB ZDHHC23 HTR2A NEB TBC1D16 GOLPH3 CEBPB CNPPD1 SUB1 ENTPD8 SPDEF DAPP1 HMGN5 SPICE1 MAN2B2 PCGF3 SMPD4 SMIM19 RBPMS2 ECI1 PDZK1 AS3MT KIFAP3 SCARF2 SVIL PTPRJ NIBAN2 ARK2N MTFR1 PARP8 TMEM186 ZBTB5 FAM174A MTUS1 ATP5MG RPS23 APEX1 FAM78B TTC33 IFT20 TRIM14 NDUFS8 TXN MUL1 TMCO6 MDN1 CDKN1B ENG DPAGT1 CHCHD3 MYD88 ANKRD42 GDF9 TOPORS VAMP4 CALM1 TUBA8 ASPG TARBP2 ING1 STOML2 POLDIP2 UPF3A UTP4 INSIG2 SCARB2 NUP54 LRCH3 TLCD1 CCNJ IFI6 ERAL1 ANP32A TMEM254 BAP1 SAP18 CHCHD2 SENP1 PIN4 MRPL51 RRP8 TPGS2 PGP EXOSC5 COA8 POLD2 C15orf40 RIOK2 GDPD5 VRK3 C12orf43 PPWD1 DCAF7 ZCCHC4 MAPK8IP1 ZC3H18 SH2B3 DAP SRSF7 LRRC47 YIPF4 TAF6L EXOC3 RPAIN RPL19 TMX3 TEPSIN IFI30 C8orf33 TREM2 TERF2IP ATP8A2 SLC12A7 RHNO1 AFF2 MICAL3 HTATIP2 MATR3 WASHC4 ARCN1 SUGT1 CNTD1 IK LSM1 TP53BP1 SLC25A21 GPBP1 CTRL RPS25 WDR73 ATP5F1B HLF TAF13 NRIP1 BTF3 DCTN3 PRKCH MRPS17 PCF11 SUCLG1 MIDN MED19 RAB43 SPAST MRPL43 NOPCHAP1 PARL SMAD6 LSS TMEM203 CDC25A MRPL57 WDR6 UBE4A MRPS5 PDCD7 SYNE1 CCSAP RPL36 CENPL MRPL38 TUBGCP5 RFK ZFTRAF1 EMC6 FASTK GZMA TRAPPC2 SARAF SRP19 LAMTOR2 SLC37A2 VPS13A DTX2 MBD4 SH3TC2 SFXN5 UBXN10 PDZD11 GBA2 GGT5 MAGOH PPT1 CHRNB3 PSD3 FOXC2 PARS2 DIS3 DENND2D POLR1E ABCA3 TGS1 ME2 SCO1 SLC22A2 UBAC1 TMEM35B LRIF1 RPL17 HADHA CELF5 DGCR6L ATP11C BLOC1S4 FOXRED1 ANKRD54 GPALPP1 PRKAG2 UBAP1 MFF MRTO4 LIX1L GNE BUB1 ZBTB6 RNF38 DBR1 AQP3 ISCA2 RAB6A MED30 BIRC6 PALM2AKAP2 DDIT4 RPL7 RPS3A MEA1 PABPC4 TRAF5 SLC71A2 TGM2 SMTNL2 TPM2 SMTN UNC93B1 TAF11 PINX1 DTNBP1 MAP1S CMAS CSTB TMEM184A BCL2L13 TPM1 ARL6IP1 DDX11 NUDCD3 SIRAL2 KIAA0513 RBM8A SMPDL3A ATP6V1E1 CYB5R3 TFB2M IMPG2 MN1 SSC4D CIDEC MRPL23 TBC1D9B ZUP1 MRPS26 ABCE1 AKR7A2 POLRMT CMPK2 AP2S1 PFKFB4 TRMT61B KIF2A PTPRB MRPL2 ENTPD6 RAMAC MAP1LC3B POLR2G TNK2 ATP5PO HES4 GTF3C2 ERCC4 SPTBN5 TRAIP FTH1 DUSP12 WDR41 COA6 MPRIP ATP5F1A LRBA RPS19BP1 YY1 THOP1 BORA C22orf39 SPATA20 AP3B1 AARSD1 FZD8 CHORDC1 FAM219A MYCL NOP2 SLC61A1 COX7C TMEM150A RPL7L1 TBCA EIF5 IL15 RAI1 KIF21B TSPOAP1 H2AX SRRD AK4 SMO COX10 NDUFB8 TNPO1 PSMD6 ACYP1 SLC35A5 TNS3 FADD CWC27 UBE2N ZNFX1 RPL21 RNH1 TEN1 ARL16 FLNB RPL30 CPED1 FMC1 JKAMP ANXA4 VSIG1 LYSMD2 GRAMD2B SIRT6 NUP153 NOL9 CARS2 ARMC7 SNRNP48 PTPN2 NPC2 RPS14 PATL1 GMPR

Column: 41598_2021_90212_MOESM4_ESM.xlsx-Reciprocal_blast_hits-MG_Gene_me
Caption: identified through the BLAST search is shown (for more details see Supplementary Information Tables **S4**)  Supplementary Data 4
Genes (353): SNRNP48 TEX30 SPICE1 TMCO6 SPATA20 ZBTB5 TTC33 UNC93B1 CENPL WDFY4 GGT5 LRCH3 BUB1 VPS9D1 AKAP8 TRAFD1 TMEM178A UBXN10 HTATIP2 RNH1 GNE ALDH3A1 RAB43 KIF2A LAT2 KDM3A NTAQ1 MED19 MZT1 SLC39A11 TMEM254 FADD UFD1 FTSJ3 EIF5 SRRD BCL2L13 NOPCHAP1 PLAC8 TNK2 ZUP1 CRY1 TMEM186 AKAP14 MEGF11 SPTBN5 NDUFS8 MYCL COX10 FLNB NUP153 ENTPD6 NUP54 POLDIP2 PTPRB DCBLD2 GDF9 MED30 COG3 GMPR POLD2 CCNJ TCF3 CWC22 TUBA8 THOP1 MRPL21 CMPK2 SLC38A10 TRAIP MRPL51 HES4 KLHL8 ABITRAM NELFE TMEM35B IL15 KSR2 PDCD7 TMEM101 CCDC183 RBPMS2 KIAA0513 SLC12A7 ARHGEF11 TMEM150A RNF38 C8orf33 C12orf57 ADISSP FHAD1 BORA ISCA2 SMIM19 SLA2 ARCN1 MFF DAD1 TRAF5 MUL1 SUB1 SCARF2 MAPK8IP1 RAMAC BLOC1S4 NUDCD1 ATP11C ZDHHC16 BRD8 CCDC180 MTSS1 TGM2 PATL1 PPT1 FOXRED2 ZC2HC1C LYSMD2 POLRMT CDKN1B SREK1 MRPS26 PTPN9 ARL16 GPR33 TREM2 RHNO1 CLTCL1 RFK SMTNL2 KCMF1 DCTN3 BCOR DUSP12 OIP5 TAF13 RPL7 TPGS2 SH2B3 CPAP RPS19BP1 SLC35A5 ATP5PF VWCE TRIM14 TGS1 SRSF7 TUBGCP5 RCBTB2 SENP1 CSTB AGTPBP1 ELP2 MIER3 PINX1 CLIC2 IFT140 NUF2 RPS15A LARS2 CHORDC1 SP2 TP53BP1 GPALPP1 MRPL2 PRKCH TFB2M RGS19 NIBAN2 AUH EXT2 DENND2D PSMA3 TMEM184A L3MBTL1 UBE4A KIF21B HACE1 PFKFB4 YIPF4 CHMP2A ZNF335 CARS2 HK2 IK PDLIM1 PI16 SURF1 SMPDL3A MAP1S ATP8A2 RRM1 NODAL ACYP1 VSIG1 ECI1 UPF3A TMEM203 RPS25 CTC1 FOXRED1 PCF11 HYDIN MBD4 AS3MT CCSAP H3C14 DAPP1 NCAPH2 RPRD2 NUGGC LIG1 MRPL38 NOP2 TBC1D9B SORBS1 GOLPH3 ENG C12orf43 DTX2 ING1 BOC CNPPD1 PLEK2 CELF5 GREB1L ARK2N TLCD5 SFXN5 AK4 RAI1 CCDC69 TBCA TMEM245 RICTOR EIF4E2 TYK2 SMAD6 NUDCD3 PDE4DIP PDZD11 MRPL57 TRAPPC5 GDPD5 WASHC4 RPS3A LCMT2 LSM10 ANKRD54 ZC3H18 DPAGT1 CMAS C3 NSMCE2 ZDHHC23 TOPBP1 PARS2 ABCC6 HRH4 RIOK2 CS SVIL DDX11 DOHH KIFAP3 STMN1 UBAC1 UBE2M PDZK1 TPH1 TUBGCP3 MRTO4 GPBP1 BSN JARID2 CTRL SACK1D PSMD6 ADD3 HADHA MRPL24 SAP18 KXD1 ABCE1 YY1 IFT20 INSIG2 TSPOAP1 P2RY10 PARP8 TMEM161B SCO1 ANKRD42 TGFBRAP1 RPL21 VRK3 RPL36 ERCC4 AQP3 SMO PABPC4 LSM1 MTFR1 SIRT5 WDR6 CFAP43 NRIP1 PDE7A BRWD1 TGM3 SPHK1 ZBTB6 TMX3 GAB3 PRKAG2 AEN CALM1 TBC1D16 NHSL2 PCGF3 MYD88 FAM43B EXOC3 METTL25 CHRNB3 RASA1 CLU LAMTOR1 ASPG TNPO3 IL13RA1 ANXA4 HTR2A GTSF1 FKRP PGAP3 SIRT6 DTNBP1 CUZD1 WDR41 ARMC7 GPAT3 FAM219A IMPG2 MATN2 UTP4 SH3TC2 POLR2J H2AX SLC25A21 CALCOCO2 SPDEF GTPBP6 OSBPL8

Column: 41598_2021_90212_MOESM4_ESM.xlsx-Reciprocal_blast_hits-FA_Gene_me
Caption: identified through the BLAST search is shown (for more details see Supplementary Information Tables **S4**)  Supplementary Data 4
Genes (382): PATL1 COXFA4 SMTNL2 NOP2 TRAF5 JARID2 EXOC3 BRWD1 RRM1 RNPEPL1 XYLT1 TLCD1 R3HDM4 BIRC6 HTR2A PCGF3 RPAIN PDZK1 TNPO1 VSIG1 NRIP1 CCSAP CCDC138 GGCX C8orf82 TUBGCP3 ANKRD42 AFF2 DPAGT1 YIPF4 EMB LSM10 MID1IP1 BORA COA8 TBC1D16 MYCL FOXRED1 AKAP14 LRBA CLTCL1 CCNJ INSR GTPBP6 TP53BP1 KIF2A TPRN SMO SVIL TEPSIN TOPORS TOR1AIP2 BLOC1S4 UBAC1 CS NUDCD1 B3GALNT1 ABITRAM TNK2 TMEM121 TMEM203 POLD2 UTP4 IL15 KIF21B HLF MRPL51 PDE7A MEA1 AS3MT MN1 PRKAG2 FHAD1 POLR2J VAMP4 TUBA8 STOML2 ARK2N SRGN UNC93B1 GOLPH3 TMEM101 DIS3 E4F1 KIAA1671 METTL26 SWI5 NDUFB6 MDN1 SCO1 PSMD6 SLC27A5 TUBGCP5 PPWD1 PARP8 BTF3 RHNO1 TMPO HK2 CTRL POLRMT DDX11 COX10 CENPL SPDEF SMAD6 EXOSC5 THAP11 KDM3A TGFBRAP1 DENND2D THOP1 LAMTOR1 TBC1D9B ATG101 PPT1 ECI1 DDIT4 ZCCHC7 ATP8A2 TEDC1 TMEM186 ARMC7 MYG1 RGS19 KLHL8 ENG GPALPP1 TMBIM6 HTR6 BSN TRAFD1 ABCA3 L3MBTL1 CNPPD1 MAPK8IP1 SH2B3 DBR1 AP3B1 SMTN CNPY3 MIDN C12orf43 GREB1L NTAQ1 ENOX2 TNS1 ATP5F1A AQP3 PSMA3 GDF9 VWCE PTCD3 CFAP43 PABPC4 IK RPS15A DAPP1 LAMTOR2 EIF5 CARS2 KIAA0513 HTATIP2 ZBTB5 CMAS RPL21 CDK5RAP3 COA6 UBXN10 PRKCH OVCA2 SNRNP48 ADD3 PTPRB ABCE1 TSPOAP1 SCYL3 CDKN1B EIF4E2 FAM43A MOCS3 FAM219A AMIGO3 LSM1 SP2 PARS2 HADHA IL13RA1 CD69 CMPK2 SLC38A10 ZDHHC16 CHMP2A RAB43 FADD ACYP1 TMCO6 ADGB SREK1 RPS3A ASB13 SMPDL3A EIF3K MED19 NUP54 PTPN2 SLC35A5 TGS1 MAP1S SURF1 VPS13A PYCR1 TERF2IP PABPN1L DDI2 BCL2L13 ENTPD6 ISCA2 STMN1 TPRKB TREM2 RFK RPS14 HES5 GPBP1 ILF2 SIRAL2 OIP5 SLC12A7 SLC71A2 KIFAP3 FOXRED2 ELP2 RCBTB2 CPED1 POLR1E SELENBP1 MRPL57 DTNBP1 SPHK1 MRPL2 UFD1 NUDCD3 CWC27 TMEM161B COG3 UBE2M WDR6 MRPL38 CHRNB3 HDHD2 HACE1 ZDHHC23 SPICE1 SPAST TCTN3 DOHH RIOK2 MRTO4 TRMT61B DUSP12 SPATA20 ERAL1 MED30 HSD17B10 ARCN1 MRPS26 FLNB ARL16 NOPCHAP1 ADISSP GDPD5 S100A11 BCOR JKAMP C12orf57 ATP11C SIRT6 WASHC4 TOPBP1 TPGS2 MTSS1 SIRT5 KSR2 SCARB2 TPH1 TRIM14 TBCA RPL7 SLC22A2 CCDC69 NREP AKAP9 SLC61A1 ZFPM1 TGM2 TPGS1 TMEM184A GZMA MRPL43 FMC1 RAI2 SENP1 RPS19BP1 CHCHD2 FTSJ3 MTFR1 ING1 CEBPB SPTBN5 PPP1R15B VWA8 SLC25A21 NUP153 MRPL34 WDR41 HNRNPK LYSMD2 PDCD7 NDUFS5 TMEM150A PCF11 FZD8 YY1 PDZD11 GATM ANKRD54 SFXN5 LRRC47 FASTK SH3TC2 ZFR GRAMD2B DCAF7 PYURF IFT20 CWC22 GMPR ZC3H18 THBD IMPG2 TEX30 NDUFS8 ATP5PF MUL1 ZNF335 SRRD TFB2M MYD88 EXT2 TMEM245 PINX1 SCARF2 RAI1 ERCC4 FOXC2 DCTN3 TGM1 TNPO3 SDF2 SAP18 CELF5 BAP1 TRAIP MEGF11 CHORDC1 SUB1 C15orf61 TMX3 BOC ZBTB6 MRPL24 CPAP MRPL53 LARS2 ASPG CDC16 SLC37A2 TTC33 CCDC86 UBE4A KNOP1

Column: 41598_2021_90212_MOESM4_ESM.xlsx-Reciprocal_blast_hits-HS_Gene_stable_ID
Caption: identified through the BLAST search is shown (for more details see Supplementary Information Tables **S4**)  Supplementary Data 4
Genes (1067): SLC22A2 MTHFS NSMCE4A TRAPPC10 CYC1 WDR6 ZC2HC1C ENTPD6 PSMA2 IFFO2 AOPEP SIRT5 HADHA ERCC2 PLEK2 RPL17 TNFRSF1A MRPL23 RAB5A SUGT1 CA5B ECI1 GGT5 RABGAP1L EOLA1 AKNAD1 CNPY3 AMY2A LRBA CD48 ARCN1 BCKDHA OAS3 HADHB NKPD1 PCGF3 OS9 DPEP2 TGIF2-RAB5IF CCDC69 FADS2 LSM1 ATP5F1A PDE7A VAMP2 H2AX IFI30 TIMM23 BOC LAMTOR1 MRPL43 TMX2 HSD17B11 DCTN3 ITGB3 TMEM43 PITPNM3 MRTO4 FAM133B CPED1 PDE4B PDLIM1 DBR1 BTN3A3 SPTBN5 CLN5 TSNAX RNF135 BOD1 LARS2 HTD2 CBLL1 C12orf43 ZRSR2 BBS5 CEP128 MRPL24 MKI67 C6orf52 SETMAR NUP62 PML UBTF ATXN3 PA2G4 USP22 HK2 UBE2N PTCD1 PPP1R14D DELE1 MRPS26 C2CD4B IGBP1 CNPPD1 SDHAF2 COA8 SIRT6 CCDC183 RPLP0 HIGD2A SMAD6 CREB3 ADGRE3 SLA2 B4GALT3 NUDT19 DRAP1 N4BP2L2 LETM1 UGT2A2 NKAP ELAC1 RTEL1 TBCA SKIDA1 MORF4L1 HTR6 ACY1 SREK1 GTPBP6 PANK3 PPP2R1A PFKFB4 COX10 NDUFB6 DPM3 ARL16 DMBT1 GALR2 VPS33A TMEM170A GBA1 ARK2N VNN1 VKORC1L1 ADIPOR1 SYNE1 HLF HUS1 FSIP2 DTNBP1 GRAMD2B RAB43 DAXX SLC12A7 POLR1E NACA SLC2A8 NUP153 BOLA2B LSM10 TAF6L MTCP1 CENPL GSTA4 C5AR1 TET3 CSNK2A1 NTAQ1 UTP14C TRIM41 TRAFD1 ZBTB5 CYP2J2 C1GALT1C1 BLOC1S4 BCOR CUL9 SLC10A4 SLC35A5 MX2 MIER3 ARHGEF5 PAQR4 NANS SMTNL2 SELP UBAP2 MAVS H3C15 BSN PQBP1 SMG8 CNKSR3 FSBP P2RY10 CUTA GOLGA2 SMIM19 CLEC2D TRAM1 C22orf39 BABAM1 CTRL DUS3L XAB2 CCR2 POC1B-GALNT4 RAI1 RBM8A CDK5R1 TP53BP1 ZNF511 GOSR2 SMTN RAB6A TLR2 DLGAP5 NDST2 DAP IL4I1 GTF2F1 DHX34 PTGR2 RPA2 DCTN2 BRWD1 SUB1 POLD2 PYURF OTUD5 ZMYM2 SSNA1 APEX1 SIK1 DOHH GH1 TYK2 TNPO1 PSMA3 EIF1AY CLEC2L ME2 ACSL6 MAPK8IP1 CSTB RSPH10B2 ADORA3 ARHGAP11A GDF9 CCSAP PSMD6 MYG1 DTD2 DTX3L LYRM9 ASAH2 LTV1 RCCD1 MIDN BCKDK WDR7 S100A11 KIFC1 PARL GTPBP4 MRPL57 DEF8 S100A4 POLRMT CR1 MRPL53 LRRC47 COPZ1 SLC38A10 PPP4R3B ERCC4 HBE1 CCDC86 UBXN10 FTSJ3 EXT2 SACK1D WDR73 DOK2 NUP54 LENG8 CRP ILF2 CS TCAF1 CHCHD5 DAPP1 PRODH NUDT18 OTUD6B ANKRD26 SPDEF H2AC20 TXN ACCS TUBGCP5 TRAIP IMPG2 OSBPL11 STON1-GTF2A1L MTG1 PGAP2 ARHGEF11 ELOB SDHD TRAPPC2 DCAF4 RAD54B HIGD1A AOC3 PDZD11 ATRIP PI4K2A PON2 MPI PLVAP SRRD MEGF11 ELOA TEX30 DENND2D CLEC17A HUWE1 TRAF5 FAM50A MED19 EPX PDE4DIP ICAM5 INO80B ZXDC CARMIL1 SAXO5 DNAH1 C15orf40 JKAMP P2RX5 XCL1 ETV3 TNFRSF18 IQCC GPR35 PINX1 RHCE PDZK1 RABL2B ZNG1A FLNB TEDC1 NOP2 SLC25A21 KMT2A AFF2 UBE2W ELP2 GK CXXC1 NUGGC MRPL49 DYNC2H1 UBE2Q2 PRORP DIO1 CHCHD3 COXFA4 LYRM4 COG3 AS3MT SUPT16H INO80C SNRNP48 RPS3A GATM GCNA SPATA20 TBC1D24 PHLDB1 METTL2A CCDC15 GDF3 KLHL8 TPD52L2 TPM1 CD4 NPC2 DNAH12 CALCOCO2 SLC35A4 LAT2 RHEB MTUS1 NIBAN2 PRMT2IP PLAC8 TMEM126A ENTPD8 SLC25A15 RGS19 SLC47A1 CHST6 WASHC2A DAD1 TMEM186 RDH12 NDUFV3 POLR2J CYB561D2 DCUN1D1 GPRC5A SLC25A10 DNAJC25 PRR22 NUDCD3 B3GALNT1 KLRD1 SRRT ZNF335 ANKHD1 HS2ST1 RHOG TMED7 RTCB TRMT44 BUB1 TARBP2 VAMP4 HSD17B10 TMEM121 RIPOR2 RBM42 VCF1 RPS15A CD200R1L ASB13 LECT2 MGRN1 FBXO6 MRPS17 IL1R1 HNRNPK ERICH3 CD22 ICOSLG GON4L UBAC1 CELF5 ADISSP TMEM150A UTP4 MRPL21 C20orf96 C1orf74 KNOP1 MRPL51 STIMATE SHOC1 MRPS5 ARL6IP1 AKR1B1 THAP11 SCYL3 CHGB MN1 RPP25L CACNB4 MARCHF1 MTARC1 SYNJ2BP DIDO1 ACTR3B ERCC6L2 GCSH CERS1 NSMCE3 SAA1 CSTF2 CDC25A CWC22 MFF RRAGA KIAA1671 TSPOAP1 ZDHHC16 CHMP2A CENPT RNF38 SMIM7 IDI1 SSU72 JARID2 CEP192 POLA2 WDR54 COX7B TREM2 RNASET2 CLU CAMTA1 PIGN GMPR WDR41 DHFR TNK2 SPHK1 ARHGAP8 COMMD5 IPCEF1 ADGRV1 CD300LF YIF1B EIF6 TAF6 CRAMP1 RNF128 CNPY2 EIF5 MRPS34 HEXA NDUFC2 TGFBRAP1 NPAS4 BLOC1S5 NMNAT1 LUC7L2 MRPL34 IK RRP8 TMEM231 PEDS1 PPT1 SELENON ARPC1B GP1BA MUSTN1 ATP5F1E TTC33 PTCD3 GATC PBDC1 EIF4E2 TERF2IP IPO5 FASTK STMN1 IDS CHCHD2 CHPF2 RBM7 LCORL AIRE TOPORS AARSD1 PARP8 DYNLT2B GLMP FAM43A XIAP CHML SLC71A2 SLC39A11 SP2 TBCC TTF2 TRIM14 SRGAP2 CROCC GPBP1 CCNB3 NAGLU INCENP PCCA NAA10 ASL HASPIN SFXN5 KIFAP3 PWWP3A SMPD4 CHMP3 RALGDS RICTOR RHNO1 SPICE1 NANP ACOT1 AQP3 GGCX SNRPN NME1-NME2 TRAPPC5 YY1 HACE1 HDHD5 ENG ANKRD42 CHRNB3 USP9X RNASEH1 MIA2 ZGRF1 LYG2 UQCRH CCDC138 RBPMS2 EMB TBL1X SKP1 SLC37A2 TMEM203 SLCO4C1 FXYD6 TAF11 RPL7 RNF113A TUBA3C PPP1R15B EMG1 CWC27 COA6 SAP18 UBE2F TMBIM6 SP1 METTL3 C15orf61 DDX51 DNAJB11 BEAN1 FAM174A NDUFA11 ARMC10 SCHIP1 SHLD3 SORBS1 S100A9 TMEM245 RAB3IP ERAL1 PTPRB DGCR6 MRPL38 SRP19 OTUB1 TMX3 GLB1L2 CCZ1 PRPF18 TSTD1 MED17 FLCN PFDN6 COG8 VTI1B RCBTB2 SARAF NCBP2 TUT1 FMO5 RAI2 CMPK2 IFNAR2 TLCD5 CCDC22 HES1 RAPGEF6 TPRN MKRN1 OR10H1 FKRP NXT2 DDIT4 ABCE1 OIP5 PERP CHORDC1 STX16 CIDEC WASHC4 MAP1LC3B CIPC MRPS24 CEP295 CCNJ C8orf76 ERCC5 SMO PPP1R10 PDCD7 MED30 TMED6 ABITRAM SMUG1 MISP HBA1 PRKAG2 ISY1-RAB43 VPS13A NCAPH2 C11orf24 MYL12B DPY19L1 NDUFS5 VRK3 MRPL10 BPI TMCO6 MPRIP VSIG1 IFT20 RBM14 RCE1 PSMA1 ZFP91 DPAGT1 EXOSC5 RMDN2 FMC1 ZBTB8B EPHX1 RBM4B SVIL SYTL1 ING1 DNTTIP2 SLAMF1 CLN8 RIOK2 TLCD1 ZC3H18 ENTPD2 TNFRSF1B ATP5PF SAFB C3 ATP11C PI16 KXD1 H2BC21 MZT2A GATA2 GZMA GBP1 BRF2 CRYBG3 RBM27 RPRD2 NDUFS2 HTATIP2 CETN2 TMEM161B ABCA3 TPGS2 LIG1 DIS3 TGS1 CYB5R5 TPD52 DNAJC14 ADD3 NODAL GIMAP2 AKAP8L AKAP14 SYVN1 SPATA13 ZNF280D TOPBP1 SIMC1 ALG13 CDKN1B IKBIP RNF115 DUSP15 PTTG1 LRRC24 MLYCD HTR2A CFAP43 TCTN3 FOXC2 AQP7 C19orf47 RFT1 TBC1D16 RBMX MYD88 CXCR2 BEND2 EIF3C TNFSF4 FAM234A MUL1 MED25 GPALPP1 SPIN1 TAFAZZIN SPECC1L PRKCH TPH1 PARS2 PJA1 TNS1 VHL BIRC3 TEPSIN TPGS1 USP37 KCTD12 AKAP8 ATP5PO XKRX PARP14 IL13RA1 C12orf57 POM121C FADD NUMA1 DUSP12 DDX11 GREB1L PCF11 THOP1 ZBTB6 L3MBTL1 IL10RB SON CARS2 GOPC TAF13 ALG10 ITIH3 ZC3H4 CBR1 C6orf136 SPAST CMAS POLR1D ATP5MG RPL21 COX7C KIF2A TOMM40 SMPD1 GIP SLC2A5 GBA2 ENTPD1 CYP4B1 TCAF2 GSTA5 JMJD7-PLA2G4B PPRC1 PTMS IFT140 DNAH9 BLVRB SCO1 BRD8 ABCC6 UNC93B1 NDUFS8 ICE1 SMPDL3A NSMCE2 RPS23 ALMS1 METTL25 HEPH CD80 AP3B1 CFAP298 CHIA AHR PABPN1L DCAF8 YIPF4 ATP6V1E1 ISCA2 DDX28 RPL23 SNX6 GSTO1 RPL7L1 TPTE2 TYW1 RRP1B SLC2A3 SLC9B2 AKAP9 VPS9D1 ATAD3A MOB4 TMEM254 COPS6 GPAT3 ANXA4 TMEM101 RRM1 PDCD2L SRSF7 DNAJB6 CST3 RPL30 GAA POLR2G LCMT2 H3-3A GOLPH3 TMEM184A GVQW3 CDK5RAP3 RPS19BP1 SH3KBP1 MTSS1 CYB5R3 PIN4 CPAP NOPCHAP1 NDUFB8 LYSMD2 PRRT1B RPAIN UBE4A PLAC9 SUOX IFTAP ABCC10 OVCA2 RAB40B FHAD1 PALM2AKAP2 SENP1 PATL1 BTF3 GPX3 PYCR1 NUDCD1 SART1 RPL4 ZCCHC7 PPWD1 DTX2 BAP1 PSD3 ALG1 KEAP1 OXR1 NT5C1B USP18 VWCE ANP32A RNH1 WFDC3 MYCL DCTN1 LACC1 SIRAL2 ALDH2 VWA8 DHPS ZFTRAF1 BCL2L13 FOXRED2 KDM3A SHLD1 MID1IP1 KIF21B EXOC3 TAP2 TRIM50 TUBGCP3 FTH1 SLIRP SH3TC2 EIF2S3 SLC61A1 SWI5 XYLT1 PABPC4 MRPS16 RFK SCARF2 METTL26 GCOM1 KSR2 GGCT FBXL8 SNRPG TNPO3 PWP2 BIRC6 RAB44 CNTD1 CENPS RPS14 ATG101 CTSG STOML2 TMEM14C IFIT5 LAMTOR2 CFAP119 ZFR TMBIM4 CTSL PSMD9 EEF2KMT LSS ZNFX1 MOCS3 ASPG TMEM185A ADGB ZFX TAS2R40 AKR7A2 HDHD2 FOXRED1 SGF29 MARVELD3 MEA1 MRPL2 RPE MTFR1 TUBG1 IFT80 ATP8A2 CTC1 MBD4 PMF1-BGLAP PSAP NAA40 ANKRD54 GTF3C2 ZDHHC23 APC LRCH3 TFB2M KIAA0513 METTL23 CCDC180 SCARB2 LRIF1 ARMC7 ZNF777 SAMD9L MAGOHB POLDIP2 ACIN1 CASP1 BORA NHSL2 UFD1 STIP1 RPS29 TGM2 RPL37A ANKRD40 C8orf82 ZMYM4 FZD8 SELENOH MEN1 SH2B3 PHPT1 RPL10 STK11IP MATN2 DCAF7 TUBA8

Column: 41598_2021_90212_MOESM4_ESM.xlsx-Reciprocal_blast_hits-HS_Gene_name
Caption: identified through the BLAST search is shown (for more details see Supplementary Information Tables **S4**)  Supplementary Data 4
Genes (1100): RNF113A PSMA2 INO80B APC INO80C MAVS HS2ST1 IPO5 MID1IP1 ENTPD6 CSTB L3MBTL1 LYRM4 MED25 LRIF1 SART1 RBMX ALG10 GZMA RPL10 CENPL DEF8 MKI67 UNC93B1 HLA-DRB3 TSNAX ZDHHC16 TMEM150A USP22 SKIDA1 VWCE ABITRAM SLA2 MAPK8IP1 PTCD3 RCBTB2 HDHD2 CLEC2L SCHIP1 CCNB3 RBM8A TCAF1 H2AX CHRNB3 VRK3 SLC10A4 GK ELOB TPH1 PALM2AKAP2 PINX1 ERCC6L2 RHNO1 ADGRE3 WFDC3 SRRT PDZD11 ING1 RRM1 MZT2A CYC1 ADISSP CIPC ACY1 PGAP2 ARMC7 CHORDC1 DHFR SRP19 H2AC20 RAI1 DCTN1 RAB5A HES1 GNL1 SPAST CA5B SLC47A1 RICTOR RPL7 KXD1 METTL2A RDH12 SYTL1 SLC37A2 KSR2 COMMD5 RPL17 IGBP1 GIP SELENON UTP4 CDK5RAP3 ABCC6 HBA1 CCSAP CD48 BIRC3 S100A9 HK2 MISP TMEM231 EMB MEN1 NDUFS2 BCL2L13 BBS5 CR1 ELP2 RPS3A C6orf136 SFXN5 NKPD1 NANP DNAJC14 TLCD5 SLC9B2 CCL5 H3C15 APEX1 MRPL49 STMN1 PTTG1 MTHFS MRPL43 ZFP91 SIRAL2 JMJD7-PLA2G4B UBXN10 HNRNPK DYNC2H1 POLR2G ACSL6 MUL1 RPRD2 RMDN2 SNX6 CFAP119 GATM DLGAP5 SMUG1 EXOC3 DTX3L ARK2N DDX11 UQCRH CD200R1L XAB2 ARHGEF5 CNPY2 TTF2 MYCL ATP5MG SSNA1 STIP1 RRP8 TBCA DYNLT2B DELE1 KMT2A VHL C22orf39 TAF13 LCMT2 MOCS3 SMG8 FHAD1 DNAH12 POLD2 CCDC86 ITIH3 VKORC1L1 SRRD DNAJC25 PPP1R14D ABCF1 VPS33A ATP5PO RNF38 CPED1 GOSR2 ZXDC CCR2 CHML C8orf76 AKAP8 RNH1 RIPOR2 SAMD9L TBC1D24 TPD52 SUOX CCDC22 FOXRED2 MRPL34 POLRMT DCUN1D1 FTH1 PPRC1 FADS2 PRKCH COG3 LRCH3 BCKDHA RTEL1 EIF1AY TMBIM6 ZGRF1 MRPL24 SMTN UBE4A TUBA3C TMEM186 COPS6 P2RY10 ENTPD8 FLCN NT5C1B OTUD5 TGIF2-RAB5IF CENATAC FAM174A AQP7 COX7C NSMCE3 MRPS5 SLIRP WDR73 ICAM5 GALR2 SUGT1 UBE2F BEND2 IKBIP HACE1 ACTR3B MRPS17 SLC35A5 TGM2 ARMC10 COA8 ABCA3 NODAL PLA2G10 GMPR SELENOH SNRNP48 EPHX1 EOLA1 PLEKHM1 MED30 ZC3H18 PRKAG2 CD80 TYW1 CSTF2 AS3MT BEAN1 ASAH2 RHCE SSU72 KIFC1 CARS2 RPAIN CYB5R5 GREB1L SUPT16H ARHGEF11 ASPG SREK1 SLC25A15 KIAA0513 ACCS TCTN3 ANKRD42 ARL6IP1 C1orf74 ZBTB5 TBC1D16 HYDIN RCE1 PSMD6 TMPRSS11E LAMTOR2 CLEC2D PTCD1 TEPSIN LYRM9 SON ALMS1 SMPD4 TCAF2 C2CD4B PATL1 MRPS26 NME1-NME2 EIF3K RBM42 ENTPD1 ATP5PF ZCCHC7 VAMP2 FBXL8 ZNF777 PAQR4 VPS9D1 C12orf57 GCNA WDR41 CCDC138 MAGOHB CWC22 PABPN1L SYNE1 ALG1 S100A11 TNFRSF1A SP1 TAP1 CREB3 LSM10 HIGD2A LYG2 TUBGCP3 ASB13 SENP1 C3 SMIM7 HADHA HBE1 NUDT18 PTMS PSMA3 NDST2 BOLA2B PPT1 ENTPD2 GTF3C2 PPP1R10 SLC12A7 NUMA1 CYP2J2 SLC25A10 MPRIP TMEM170A TMEM245 CARMIL1 AKAP9 CCNJ DNTTIP2 PDLIM1 SLC39A11 SIRT5 MGRN1 SIK1 PSMA1 PPWD1 ZNFX1 SPDEF PRPF18 SAP18 RRP1B LCORL TERF2IP EIF5 CCDC180 SPECC1L POLR2J CXXC1 ATP11C MYD88 CYP2D6 DUSP15 SLC2A8 ANKRD54 ENG TUBA8 RNASET2 SRGAP2 VWA8 IFTAP PFKFB4 TNPO3 ETV3 PTGR2 USP9X TRAM1 PTPRB MAP1LC3B BLVRB DHX34 XCL1 LRRC47 TMEM184A RALGDS CALCOCO2 ADD3 COX7B NSMCE4A ATXN3 WDR6 CDK5R1 MOB4 TGS1 CETN2 SERF1A SNRPN METTL23 DTD2 CCDC69 DIS3 ZNG1A CDC25A RPL30 RSPH10B2 ACIN1 CHCHD2 PSAP ME2 ZDHHC23 TMED7 TUBG1 STON1-GTF2A1L B4GALT3 METTL26 DENND2D TOMM40 NACA GOLPH3 CNTD1 DNAH1 C1GALT1C1 N4BP2L2 BDP1 SH3TC2 MRPL23 LY6E FMC1 DNAJB11 AOPEP SCYL3 MUSTN1 PARS2 DPAGT1 CHMP3 OS9 MPI FRG1 MKRN1 ZNF280D PON2 ASL METTL25 PRRT1B LAMTOR1 TLCD1 UBAC1 SH3KBP1 NOP2 C15orf40 XYLT1 TRIM50 MICOS10-NBL1 IDI1 GTF2F1 CUL9 PIGN SMAD6 MARVELD3 ERCC5 MRPS16 USP37 PERP ABCC10 BLOC1S5 PAM16 SNRPG FKRP SCARB2 GRAMD2B BIRC6 NHSL2 BCKDK ITGB3 SLC22A2 NPAS4 TMED6 SMPDL3A DIO1 TYK2 CEP295 NPC2 DDX28 RAB6A HSD17B11 C11orf24 TMEM203 FAM133B MED17 DAXX DIDO1 TPRN CCDC15 SLC35A4 DCAF4 RBM4B DRAP1 GPRC5A IL13RA1 SLC71A2 METTL3 TREM2 PRPF31 VTI1B TNPO1 CENPT ATP5F1E FTSJ3 KCTD12 MRPL2 WDR7 GBA1 TMBIM4 RNF128 ABCE1 DTNBP1 PABPC4 COPZ1 DOK2 MX2 SYNJ2BP PYURF SLAMF1 IFT20 C19orf47 RAB40B XKRX ACOT1 MTFR1 CTSG CD22 NDUFB8 SDHAF2 STOML2 TBC1D9B CST3 NAA40 SDHD KNOP1 S100A4 IMPG2 BSN NOPCHAP1 SORBS1 ZBTB8B DHPS YIF1B CCZ1 TNK2 MN1 LARS2 MRPL38 MBD4 TUT1 TMEM14C CELF5 BRWD1 TFB2M AKAP14 PA2G4 TARBP2 P2RX5 NDUFS8 MRTO4 YIPF4 ISCA2 TMEM126A SPTBN5 EXT2 RPL23 HUS1 ANKHD1 LENG8 ERCC2 PMF1-BGLAP RAB43 RAPGEF6 DPY19L1 COXFA4 CPAP GATA2 SPATA13 DUS3L RBM14 POLDIP2 CNPPD1 SPHK1 NSMCE2 MEA1 ISY1-RAB43 ZNF335 UBAP2 IL1R1 IQCC TRAPPC5 CYB561D2 MRPL57 POLA2 RPP25L NUP54 TRIM14 OR10H1 CNKSR3 PLAC8 ATP6V1E1 IDS NUDT19 FAM43A MTCP1 CIDEC RCCD1 VAMP4 OAS3 PSD3 BTN3A3 PRORP AMY2A RNF135 PDZK1 CASP1 AKAP8L SMN1 ELOA MTSS1 DAD1 GPAT3 BPI LSM1 SCO1 DCAF8 PARP14 FSBP MED19 YY1 CSNK2A1 IFFO2 PDE4DIP GSTA4 KIF2A UFD1 MFF MIDN EIF4E2 UBE2N SLC61A1 IFT140 NELFE WASHC2A ERICH3 OSBPL11 UBE2Q2 AHR MRPS34 CXCR2 MRPL51 EIF3C CROCC FAM234A RIOK2 PFDN6 RPE RAB44 DMBT1 MRPS24 ANKRD26 MTUS1 CERS1 SUB1 PYCR1 GTPBP4 SMIM19 AARSD1 PPP4R3B PLEK2 ANKRD40 ERCC4 ZBTB6 DPM3 LUC7L2 TMX3 LYSMD2 TMEM254 TMEM121 TRIM27 SYVN1 PITPNM3 AOC3 RFK RPS25 DDX51 RPL7L1 AIRE GLMP C15orf61 NAA10 SWI5 OXR1 TP53BP1 PLAC9 HTR2A CYP4B1 ICE1 UTP14C MATN2 POLR1E NUP153 PPP1R15B AKR7A2 PRR22 NMNAT1 GCOM1 GH1 RPA2 THOP1 IL4I1 HEPH MORF4L1 TMX2 FLNB OVCA2 PML RPS15A LAT2 GTPBP6 PSMD9 CYB5R3 TPGS2 SACK1D MARCHF1 GGT5 NDUFC2 KIAA1671 DPEP2 CHIA SRSF7 GBP1 CNOT3 TOPBP1 NCOR2 OTUD6B UBTF PIN4 CTSL SKP1 ICOSLG SAFB NDUFV3 GP1BA NUGGC NDUFS5 CHMP2A CD4 IFT80 CWC27 RHEB EEF2KMT OIP5 ZFR GIMAP2 NUDCD3 CHCHD5 GATC POC1B-GALNT4 FSIP2 JARID2 KDM3A LETM1 PDE7A RPS23 CNPY3 FAM50A CTC1 DTX2 XIAP ZRSR2 LRRC24 ALG13 TGFBRAP1 CRP BOD1 DCTN2 UBR7 BORA VPS13A GAA ATG101 PQBP1 SHLD1 C6orf52 SHOC1 FOXC2 AP3B1 TAF11 MTG1 RRAGA CENPS ARL16 B3GALNT1 SAXO5 KLRD1 CFAP298 PHPT1 MYL12B SMTNL2 EXOSC5 GSTA5 FMO5 FBXO6 NCBP2 TET3 CHPF2 LSS KIFAP3 NCAPH2 ADGRV1 ZC3H4 SLCO4C1 NTAQ1 BOC CBR1 TRAPPC10 POM121C SETMAR KLHL8 TAF6L IK TPGS1 CHST6 SLC25A21 RPS14 FOXRED1 AKR1B1 PCCA PCF11 RGS19 COG8 SAA1 DOHH HTATIP2 PI4K2A RNF115 ATP5F1A CEP128 SLC38A10 TPD52L2 RFT1 MLYCD UGT2A2 NIBAN2 SIRT6 HLF SCARF2 C20orf96 CACNB4 CCDC183 GPX3 PHLDB1 HTR6 TPM1 GGCX TEDC1 RPL21 ADGB IFIT5 GPR35 CMPK2 CLN8 ZMYM4 CUTA BAP1 TMEM43 PWP2 C8orf82 HIGD1A TMEM161B CLU BABAM1 ATAD3A BCOR ANXA4 MRPL21 GSTO1 RAI2 AKNAD1 TAP2 CMAS DNAH9 GPALPP1 HLA-DRA TAF6 TAS2R40 SP2 DDIT4 H2BC21 TMCO6 ZC2HC1C LACC1 LIG1 COA6 HTD2 ALDH2 TAF9 TBCC VNN1 BRF2 NDUFA11 SPICE1 SLC2A5 DNAJB6 TEX30 FASTK CLN5 TXN GGCT HASPIN DAPP1 CEP192 ADIPOR1 FZD8 BLOC1S4 GOLGA2 LTV1 RDM1 PLVAP HEXA RAD54B CHCHD3 PANK3 NUDCD1 TLR2 EPX ATRIP INCENP SMO TNFRSF18 VPS52 NAGLU KIF21B CRAMP1 MIA2 HADHB CRYBG3 TUBGCP5 RBM27 ZBTB22 VSIG1 IL10RB TRIM39 MEGF11 SPATA20 RPS19BP1 RABL2B BUB1 TRIM41 PBDC1 PI16 RBM7 TMEM185A MIER3 PDCD2L TNFRSF1B SH2B3 CFAP43 RPLP0 ZFX RABGAP1L GCSH ERAL1 GBA2 EMG1 AQP3 RTCB CAMTA1 EIF6 GON4L DAP PRODH POLR1D TIMM23 GDF9 SPIN1 SMPD1 ZMYM2 COX10 DUSP12 BRD8 TTC33 PDCD7 CDKN1B SELP PCGF3 CTRL PDE4B SGF29 PJA1 SARAF ILF2 LECT2 HUWE1 GPR75-ASB3 TMEM101 ARHGAP11A HSD17B10 TRAIP FADD WDR54 TRMT44 MRPL53 STX16 NANS ANP32A USP18 PRMT2IP TRAPPC2 CS PARP8 CBLL1 PPP2R1A GPBP1 RPL4 JKAMP OTUB1 RAB3IP CLEC17A THAP11 RPS18 ARPC1B RNASEH1 NUP62 LRBA BTF3 AFF2 WASHC4 RPS29 SVIL GOPC ARHGAP8 GLB1L2 ZNF511 IFI30 KEAP1 TPTE2 CORO7-PAM16 VCF1 DCAF7 FXYD6 MATR3 C12orf43 DCTN3 TRAF5 TBL1X ELAC1 SLC2A3 NXT2 UBE2W RPL37A ECI1 TNS1 PEDS1 MYG1 TRAFD1 CD300LF HDHD5 STK11IP PARL C5AR1 ATP8A2 SURF1 TSTD1 IPCEF1 CHGB TNFSF4 NKAP CCL4L2 DBR1 IFNAR2 MRPL10 TSPOAP1 ARCN1 GDF3 EIF2S3 TOPORS SIMC1 STIMATE H3-3A ZFTRAF1 ADORA3 RBPMS2 RHOG NDUFB6
